Paper: PMC11764629
Gene lists read by software from the paper's tables and supplementary files (Rummagene). Names were converted to human gene symbols, whatever the organism studied; row order is not kept.

Column: genes-16-00059.nxml-Table_1-Disease
Genes (7): AR, COL4A1, CTSA, GAL, HBB, HTRA1, RNF213
